Paper: PMC10140025
Gene lists read by software from the paper's tables and supplementary files (Rummagene). Names were converted to human gene symbols, whatever the organism studied; row order is not kept.

Column: 41392_2023_1388_MOESM1_ESM.docx-1-CEBPB
Caption: the 4-NQO group gradually decreased compared with those in the control group (Supplementary Fig. **1a**)  Supplementary Materials
Genes (5): GTF2I, YY1, TBP, FOXP3, IRF2
